Paper: PMC4184940
Source: Rummagene, which extracts columns of genes from supplementary tables. Genes are given as human symbols even where the study used another organism, and not in the table's order.

Column: v1.xml-Table_1-Genes
Genes (12): ACKR3 AKT3 BMP7 CCL2 CXCR2 IL17C IRS1 LCN2 NOS3 NPM2 NQO1 PAGE4
